Paper: PMC9042857
Gene lists read by software from the paper's tables and supplementary files (Rummagene). Names were converted to human gene symbols, whatever the organism studied; row order is not kept.

Column: 41420_2022_Article_1032.nxml--Protein
Caption: coverage and ease of access by this tool. The data were shown in Table **2**  Caspase-5 functional partners depicted by STRINGTLR2PANX1P2RX7NLRP3PYCARD(ASC)CASP-1IL1B
Genes (5): IL1B, NLRP3, P2RX7, PANX1, TLR2
